Gene lists read by software from the paper's tables and supplementary files (Rummagene). Names were converted to human gene symbols, whatever the organism studied; row order is not kept.

Genes (11): CDH1, ESR1, ETS1, JUN, MET, MYB, MYCN, PML, RET, TGFB1, ZHX2
Column: 12282_2025_Article_1705.nxml-Table_1-Gene

Genes (37): KIT, KITLG, KRAS, MCL1, MDM2, MEN1, MET, MGMT, MLH1, MOS, MYB, MYC, MYCN, NF1, NF2, NFKB1, NFKBIA, NRAS, PIK3C2A, PIK3CA, PML, PRKCA, RAF1, RARA, RASSF1, RB1, REL, RET, ROS1, RUNX1, RUNX3, S100A4, SERPINB5, SH3PXD2A, SMAD4, SRC, STAT3
Column: 12282_2025_1705_MOESM2_ESM.pdf-0-JUND

Genes (10): TGFB1, TNF, TP53, TP73, TSC1, VHL, WT1, WWOX, XRCC1, ZHX2
Column: 12282_2025_1705_MOESM2_ESM.pdf-1-STK11

Paper: PMC12174277
